Source: Rummagene, which extracts columns of genes from supplementary tables. Genes are given as human symbols even where the study used another organism, and not in the table's order.

Genes (111): ARHGAP31, NPAP1, WDR3, CLCC1, MBTD1, TECTA, MEGF8, PCYT2, PDCD11, DPP10, ARHGAP21, RBSN, BLTP2, PPP4R3B, KRAS, HNRNPC, DIDO1, ABCC11, OR2B11, PCDHGC5, OR4B1, NOS1, NCAPG, SCN5A, THAP4, BCLAF1, OBSCN, SIDT1, RNF111, COL4A4, ENTPD8, GPR50, PCDHB2, POLE, HOXA1, CAPN5, FBXL12, PHOSPHO1, MKI67, CAMSAP3, SOCS5, DHX36, ETV5, BLCAP, SLC25A53, RNF213, ZNF157, THBS1, SHROOM4, DAGLA, FAM234A, SYNPO2L, SMTNL1, FAM114A1, GRAMD1C, LAMB3, PUM1, DLGAP1, DRC5, ITGA4, AMPH, RELN, RIPOR1, C1RL, TLN1, DRD1, PKD1L1, MIA2, DAPP1, PPARGC1B, BRWD1, UNC80, FAT1, KMT2B, FBN3, SCRN2, MATN2, KRTAP10-9, ALB, ENTREP1, CACNG2, TPP2, CDYL2, VTI1B, CDC27, RREB1, PDE8B, TTN, FGF6, KCNK15, CFH, KCNJ12, MYH10, PSG6, SLC49A3, TBP, TP53, C1S, PHAF1, PPP2R1A, THRAP3, SLC11A1, MAGED2, ATAD2, EML1, CDH23, EPHB4, DHX38, ZNF746, UBASH3B, ZNF619
Column: 41389_2022_411_MOESM21_ESM.xlsx-A9I9-gene
Caption: TCGA-SNP

Genes (45): NUP153, PMFBP1, AMPD2, VCX, SCN3A, KDM6B, MYO16, FNDC1, FANCA, EPHX1, KRAS, TNFRSF11B, DNAI4, TMEM132E, ACAP2, LY75, DDX43, ZNF528, RTN3, KRT85, GRHL2, TTK, PTPRN, BUB1, GPR161, ZNF83, CDHR2, CNGA3, DLD, LRP1, FBN1, PSG4, GPAT2, SLC5A12, DOCK2, ZNF789, PARP4, PCDHB7, ZNF175, PRAMEF11, LRCH3, TP53, TAOK1, SLC32A1, SPTBN5
Column: 41389_2022_411_MOESM21_ESM.xlsx-A9IB-gene
Caption: TCGA-SNP

Genes (50): KCNH6, PTPRM, KIR2DL3, ALAS2, ANKAR, ZNF302, BCLAF1, ZNF814, SYNE1, E2F4, TVP23C, SLC22A11, UGT2A1, ADCY8, VAV3, DOCK9, ASPM, DNAJC30, TCEAL2, ATP10A, KRAS, PRSS1, LAMA1, PMS1, TRIM51, PRDM11, MAML3, MUC17, PCDHB12, ZNF382, DPP6, SERPINB2, TGFBR2, REV3L, IFI44L, MUC16, NCOR1, ZKSCAN3, OR7D4, SNTG2, TENT5A, TCERG1, SLC6A2, UVRAG, LPAR6, ARSF, DMD, CDC14A, MITF, TPSD1
Column: 41389_2022_411_MOESM21_ESM.xlsx-A9IC-gene
Caption: TCGA-SNP

Genes (58): TBXT, FRY, GAS2L2, RETSAT, OR2G2, MLLT3, SRGAP1, FBXO47, DHRS4, NOTCH4, MYH1, DCC, ZXDB, BEND2, HERC1, PCDHGA2, ASH1L, GOLGA1, LRRC36, PTH2, KRTAP4-8, SLC38A8, NELFB, PRSS1, MYO18B, TP53, GHRL, XRRA1, HLA-DQA2, TUBGCP3, SPOCK3, ZNF804B, ZNF280D, CTSS, ZNF175, GABRB3, SMAD4, DMD, OR51T1, EPB41, MIB1, EIF2B5, PPIP5K1, HMGB2, ABCC9, GXYLT1, IGF2BP3, ZNF423, KRAS, PRKCA, MUC5AC, ST18, ZNF569, SYT1, ABCC8, HLA-DRB1, UMOD, HYDIN
Column: 41389_2022_411_MOESM21_ESM.xlsx-A9IH-gene
Caption: TCGA-SNP

Genes (41): STAB1, TAS2R19, MICU1, AQP7, NMS, RETSAT, RALYL, ACOT12, A1BG, LIAT1, LMAN2L, PARP4, ADGRG4, MEX3C, ABHD8, FOSL2, ABCA13, ZBED4, DRD5, TP53, ARAP1, NELL2, SORCS2, ELOVL2, SACS, ILDR1, TNIK, KRAS, ADCY9, KDM4C, TYR, RORB, VPS33B, LTAP1, EPHB6, ATP10A, MTCL1, DSEL, QRICH2, PCMTD1, LNPEP
Column: 41389_2022_411_MOESM21_ESM.xlsx-A9IU-gene
Caption: TCGA-SNP

Genes (34): ALDH16A1, SEPHS2, BRWD3, THAP11, CYP2D6, PARP4, SI, ZNF729, PID1, MUC5AC, BCLAF1, HERPUD1, CARD9, KCNA4, GARIN3, FANCD2, PABPC3, CNTN6, WWC3, RELN, SLC27A3, OR51Q1, KCNH5, MBNL2, OR2T7, WDR82, KRAS, SMAD4, KCNJ6, ZNF496, RHBDF1, GREB1, TROAP, NBPF15
Column: 41389_2022_411_MOESM21_ESM.xlsx-A9IX-gene
Caption: TCGA-SNP

Genes (70): PFAS, PARP4, FRG1, SLC4A1, SLC15A1, NGF, CREB5, PSG1, STON1, ABRA, PNMA5, DNMT3A, FNDC3B, OR51A7, MUC21, POTEH, OXR1, HLA-DQB2, HCN1, PRUNE2, SRRM2, DOCK2, CDR2, ZSCAN20, ZNF215, SPATA31E1, FLG, KRAS, DSG2, PRAMEF11, PPP3R2, BMERB1, TP53, ST6GALNAC5, XPC, PKD1L2, WSB2, ARHGAP19, DENND2D, PRMT8, KCNA4, NOTCH1, PCDHGB7, ADGRL2, SLC35G6, SLC9A3, OR9Q2, ZNF117, SLC12A2, KMT2A, PDE4DIP, GALNT5, SDK2, ADAMTS2, WDR33, ARMH3, EPS8, HAGH, MAML3, PPP1R3A, CUBN, MYH15, ATAD2B, PTDSS1, VAV1, PANX1, ERI1, CSMD2, CYP1A1, FBN1
Column: 41389_2022_411_MOESM21_ESM.xlsx-A9IZ-gene
Caption: TCGA-SNP

Genes (98): CACNA1H, KLK15, PRSS35, LILRA1, MUC21, DCLK3, PHLPP1, USP8, TBC1D10A, LAD1, EPHA7, WNT3A, PASK, FOLH1, UVRAG, IL2RA, EP400, ATXN2L, KL, HNRNPCL1, FBN3, FERMT2, DISP1, OR2M4, TTYH2, USP31, ADCY1, TBCCD1, GCC2, NLRP7, SRGAP2, FAR1, MAP2K3, PPP1R16B, RELCH, CPXM2, HMCN1, ARHGAP21, KIF1A, LPA, MISP, ALS2CL, GPR39, TP53, RFPL1, STAC, DSCAM, ZKSCAN2, CARD19, CSMD2, RNF145, CTNNB1, FGD4, GLI3, HIVEP3, SCARF1, APLP2, LZTS1, RFC4, DCLK2, HSD17B13, FRG2B, ULK1, CDC27, MUC5AC, FASTKD5, MAP1B, S100A3, NUF2, TNXB, PCDHB7, RNF17, OR2T7, ZNF605, SLAIN1, POFUT1, BCLAF1, LAMA4, CKAP2L, IFNGR1, PIK3R4, CDC42BPA, ASPM, COL4A4, PKNOX2, TRPM6, WDR89, TCF4, UBQLN4, WDR90, PPM1F, COL6A2, SSX2IP, SPATA2L, OR7G1, SLC12A3, PCDH8, ITPR1
Column: 41389_2022_411_MOESM21_ESM.xlsx-A9J0-gene
Caption: TCGA-SNP

Genes (39): NLRP8, PHACTR3, DET1, OR52B4, ZNF513, CACNA1B, OR10K1, PKP1, ABCA13, JAKMIP1, MST1, SMAD4, TACC1, KRT86, TCP11, BEX4, OR5K1, TTN, PBLD, ROBO4, SCN5A, RHOC, CR1, FASN, KRT24, TPD52, TEX15, KRAS, PPP4R3A, GBP7, NSRP1, SLC26A6, MLKL, NAP1L3, FRG1, RBMX, HLA-A, CELSR2, CNNM4
Column: 41389_2022_411_MOESM21_ESM.xlsx-A9Q5-gene
Caption: TCGA-SNP

Genes (107): THSD7B, LRRC7, ASTN2, PIWIL1, CTBP2, MIB1, OR2M4, NKX2-4, ZSCAN10, NLRP12, DNAH11, TUBA3C, DLGAP2, GPR3, GRIA1, UBA7, FARP2, SLC9A9, KRAS, TEX19, CELSR3, EML1, DND1, BFSP2, RP1, TP53, NELL1, MCF2L2, VPS13D, TPSAB1, ALCAM, NCOA3, PCMTD1, MST1, CUBN, L1CAM, ZNF638, COL4A2, MTG2, KCNA1, CPLANE1, AP3S1, SLC6A1, FMNL3, CNGB1, MYO5A, PCDH11X, ADGRD1, PSME4, COL15A1, SLC12A2, TGS1, HDHD2, SLC12A5, OR4D9, ATF5, MTHFD1L, KRTAP4-7, FPGT-TNNI3K, RCBTB1, KIAA1210, PRR5L, OR2L8, MUC17, MUC21, PTPN21, PFKFB4, GCN1, NCKAP5, CD8B, LILRA6, DSP, MRPL57, PEG3, PKP2, GLI2, PTPRN2, PLEKHH2, KRTAP5-3, ABCG8, ADGRL4, CDKN2A, TDG, KRTAP5-10, LRBA, OTOF, CELSR1, SLC2A10, OR4C13, TMEM117, COL11A1, TIAM2, HRNR, PCDHGB4, RBM27, NUP205, TIAM1, OSGIN1, DRC7, HNRNPC, PGF, AQP7, PRRC2C, FZD1, TP53BP2, CADM2, PDE3A
Column: 41389_2022_411_MOESM21_ESM.xlsx-A9TJ-gene
Caption: TCGA-SNP

Genes (32): CDC27, CHEK2, ELOVL4, OR8I2, ITGB1BP1, DNAH2, UROC1, OSMR, ZFAND2A, PCDHGA10, TENM1, MTUS2, TTI1, ZFP69, TFDP1, KRAS, GABRR3, ABTB3, MUC6, PRPF38A, PLAAT5, EP400, CLTCL1, C4orf50, CNTN3, AMER2, DND1, PTPRF, MOSPD3, PPP1R3C, FAM13C, AR
Column: 41389_2022_411_MOESM21_ESM.xlsx-AA2A-gene
Caption: TCGA-SNP

Genes (40): GATA2, DEPDC7, MAP4K3, KRTAP4-9, ADA2, ADCY10, SMAD4, PNMA5, UBR4, CMYA5, CALD1, SACM1L, MUC20, BMP5, LRRIQ1, NPC1, KHSRP, HJURP, MED15, KRTAP4-11, NDUFV3, CADM1, CNTN4, LRRIQ4, PCDHGA5, MORF4L2, KRAS, TP53, CLDN23, ENTPD4, MAGEB10, AADACL3, MYH9, LRATD2, GNAS, ADAM7, ADGRA2, FBXL6, BEND3, CLVS1
Column: 41389_2022_411_MOESM21_ESM.xlsx-AA8V-gene
Caption: TCGA-SNP

Genes (60): SDHA, ST8SIA2, DCAF12L2, ZNF266, PCARE, MAPK15, ACAN, IL4I1, SLFN13, ASB15, AP3S1, RBM17, DMXL1, DPP10, MST1, KSR2, CLMB, TRIM36, ZFYVE16, CATSPERE, DLG3, TTN, CACNA1G, RPAP1, GALNT18, TP53, USP40, FN1, NEB, STAB1, OR4K17, SUN5, KIR3DL2, VWA3B, SLC5A11, TPPP3, LIAT1, KRAS, HOXA5, NEK10, CSGALNACT2, TXNRD3, UBR2, MLLT3, TMEM200A, MYO3A, CCNO, VPS52, CTSF, OR12D2, NR2F1, OSBPL1A, CYP2D6, TUBA1B, VEZF1, PLEKHH3, CAND2, PABPC3, TSEN34, GDPD4
Column: 41389_2022_411_MOESM21_ESM.xlsx-AA8X-gene
Caption: TCGA-SNP

Genes (36): C10orf90, CTBP2, EP400, KATNIP, SRL, CDKN2A, OR2L8, SLC45A4, DDB2, MYO5B, PCNT, HOXA1, ZNF70, FCN1, SDCBP, NCOA3, PRSS1, PRB1, NASP, PRKACB, RNF17, MAP2, CNTN4, FLT4, SOCS5, BCLAF1, HMGB1, TTN, GRIK2, INO80, MATCAP2, MUC17, SEMA6D, CMYA5, KRAS, ZBTB47
Column: 41389_2022_411_MOESM21_ESM.xlsx-AA9M-gene
Caption: TCGA-SNP

Genes (41): HP1BP3, OR7G2, TAF1C, DNAH11, ZNF613, PSMC3, COL1A1, SRPX2, ZPLD1, SIGLEC7, PDXDC1, NLRP2, GRM7, RTKN2, KRAS, ABHD8, METTL21C, CHEK2, FBXL5, PCDHB3, TDG, TUBA3C, SPMIP6, KCNH3, INS, PIK3C2A, MAZ, RASGEF1C, BCLAF1, DEFB119, TRAPPC10, CYRIA, ZFHX4, IGF2, IPO5, ST8SIA5, BAZ1B, NACC2, TUT7, TAL1, TGFBR1
Column: 41389_2022_411_MOESM21_ESM.xlsx-AAAY-gene
Caption: TCGA-SNP

Genes (57): IMPG2, BCLAF1, TULP4, PDYN, OR5M3, NUDT19, COL6A6, FUOM, NUAK2, SPATA9, BAHD1, GREB1, AVPR1A, HROB, DLEC1, MYO16, PSG1, ZNF382, CHL1, SEL1L2, NCOA3, NASP, SAMD15, ZNF585B, LHX5, DTYMK, FYCO1, GRM8, USP4, RIMOC1, AOPEP, PTPN12, CDC73, NLRP3, THAP12, ZNF688, PCDHA2, RSPH6A, ATM, FRMD4A, SLC16A7, NLRP2, BACH1, HTR2C, BAALC, CHEK2, LINGO1, PES1, COASY, SMAD4, DNAH10, IGSF22, GPRC6A, GARIN3, CACNA1B, KRAS, ANAPC7
Column: 41389_2022_411_MOESM21_ESM.xlsx-AAAZ-gene
Caption: TCGA-SNP

Genes (77): CES3, RANGAP1, DNPEP, ADAMTS16, OR8J3, DHX35, NOC4L, KRAS, CRNN, HNRNPLL, KIF24, TOP2A, PCDH9, LRCH1, EEF1A1, SEMA5A, OLFML2B, ABCA4, DCLRE1B, EIF2B5, MOV10L1, MAP2K3, ANPEP, CUL4B, RPL28, SDHA, KRT8, RNF207, OR51I2, ZNF404, TPCN1, LIAT1, GLRA1, LHX8, SEZ6L, EPC2, DAW1, BPIFB6, KLHL1, DPYD, HRNR, OGT, DNAJC4, LAMA1, USP44, CDC27, KRT38, BRWD1, PCDHA9, TMEM116, UBASH3B, GLI2, TP53, GABRA4, SF3B1, ALOX15, APC, PDE11A, TGFBR2, SLC6A15, KLHL40, PRKRA, TANC1, HOXA1, PRR35, DIO3, SETD1A, NEBL, PRR21, CACNA1H, SPAG17, BRME1, CHD6, OR4M1, WDR37, ZNF114, RTN4RL1
Column: 41389_2022_411_MOESM21_ESM.xlsx-AAB1-gene
Caption: TCGA-SNP

Genes (35): TGM3, ABCG1, ABCC10, ZNF345, NTNG1, ADAMTS9, KRAS, WDR48, IGBP1, DNAH11, ZP3, DNAJC6, ZNF506, CASKIN1, CXCL12, TP53, SLITRK2, USP34, MEFV, DNER, HGFAC, AHNAK2, SYT4, PPP4R2, MKLN1, SYNE1, DDX11, GK, DNAH3, ATG2B, FANCD2, PSG1, HECW1, ADAMTS15, GABBR1
Column: 41389_2022_411_MOESM21_ESM.xlsx-AAB4-gene
Caption: TCGA-SNP

Genes (67): TMEM198, GGCX, PCNX1, SESTD1, MYL9, SEMA3A, PLEKHA4, KRAS, TNR, FSHR, GPR26, PTPN13, CDC25A, LMF2, CACNA1B, CPAP, TP53, TRIM51, SGSM1, ZNF99, DHRS2, IGF2R, OR4F6, SCN5A, EIF4ENIF1, LCE2C, PXK, ASPM, OR14A16, KSR2, SIGLEC6, ZNF500, SALL2, ETS1, KCNG3, GRIK4, TTN, AQP4, OR2L8, MYT1L, FPR1, STXBP4, CFAP47, PCDH9, EFCAB6, SH3TC2, GRIA4, OR4S2, C10orf90, KY, SP140, PRPF39, NPHS2, DUOXA2, ITGB2, FRY, KIF1A, AJAP1, TRH, TENM4, PKD1L1, FOXP2, ZNF365, RSPH10B, TRIM49B, RSPH6A, TPTE
Column: 41389_2022_411_MOESM21_ESM.xlsx-AAB6-gene
Caption: TCGA-SNP

Genes (53): TBP, RTN4, OGDHL, CSMD3, FASTKD1, ATP8B4, LATS2, KRT71, MUC17, DISP3, MAPT, HAPLN1, NUP50, KRTAP5-4, PIAS3, KCNA4, CRKL, TUBA3C, OR10G4, MEGF10, ALK, OR2M4, UMOD, IL23R, GSDMD, PHEX, ADGRD1, SRCAP, IKZF2, TNR, SDK1, FLG, COL3A1, KRAS, ADCY3, HNRNPA1, SPTLC1, ITGA7, MST1R, PHB1, ZFPM2, ATP2B2, STOX2, EPOR, ARSD, THBS4, SPARCL1, F5, DLG4, NWD1, GMDS, OBSCN, GSG1
Column: 41389_2022_411_MOESM21_ESM.xlsx-AAB8-gene
Caption: TCGA-SNP

Genes (34): PCDHA3, PTPN11, MYLK, LILRA6, MED12L, FARSB, KRAS, FRG2, C1QTNF7, ABCB1, GAREM1, USP24, PRSS1, GRIP2, MUC16, CSE1L, ABCF3, WDR36, CARD6, DMD, EPB41L5, KDM6A, EVI2A, ACTL9, LONP1, CNTNAP4, TXLNB, ATP8B2, RAI1, FHOD3, VPS13B, C1orf94, TRIP6, CCDC50
Column: 41389_2022_411_MOESM21_ESM.xlsx-AAB9-gene
Caption: TCGA-SNP

Genes (31): DMP1, BLVRA, DNMT3A, ZBED2, WRN, ACCS, EPHA7, MUC2, PAWR, DBNL, ZNF28, NCKAP5, TTN, INTS1, ZNF493, MOGS, STRIP2, NEBL, IQCF2, CYP11B1, HEG1, KIDINS220, QRFPR, CMYA5, SQSTM1, NCOA3, JAKMIP1, LY86, HOXA4, KIF21B, NCAPH
Column: 41389_2022_411_MOESM21_ESM.xlsx-AABA-gene
Caption: TCGA-SNP

Genes (45): MUC21, TBC1D19, SCAF1, SPINK2, LCT, KRTAP10-2, SEMA4C, KCNJ12, SIGLEC16, AKT3, GNL3, HVCN1, HLCS, NEK4, ROBO2, PLS1, KCNA5, EWSR1, ZNF582, ZNF823, ZSCAN25, PKHD1, MED18, PRX, CENPF, TAS2R19, PHIP, RARS2, UTRN, CD1D, NLRP8, ZNF585B, DYNC1I1, HLA-DQA2, CISH, CRACD, LRFN1, FOLH1, SNX6, PHYKPL, PCDHB7, LILRA3, BMAL1, RIMS2, KRAS
Column: 41389_2022_411_MOESM21_ESM.xlsx-AABE-gene
Caption: TCGA-SNP

Genes (58): PLEKHA5, CHRNA2, CTNNA2, USP5, TARS3, CDC25B, DIDO1, SLC25A38, NAA60, MUC5AC, GABRB1, KRAS, RARG, SCN9A, KCNB2, PIKFYVE, FAH, CEP290, FTSJ3, ZNF182, SMYD1, PEG10, HSPG2, VAX1, NFS1, GRIK3, COL6A6, ALOX15, MLXIPL, TIMM44, ASGR2, CORT, TBC1D32, OR2V1, TBC1D2B, DNAAF5, CNBD1, SLC41A3, RYR2, BRWD3, RFPL1, APC, CADPS2, SPEG, ZNF470, UBR4, MAP6, FAHD2B, CD1D, ZNF83, KIAA1755, NTSR1, DRD3, SIGLEC8, TPO, ABTB2, CRMP1, PDE3A
Column: 41389_2022_411_MOESM21_ESM.xlsx-AABF-gene
Caption: TCGA-SNP

Genes (48): KRAS, SIRPA, PSG1, BCL11A, FUZ, OR14K1, PCDHA7, OR4E2, ABCB1, PRPS1L1, KRTAP9-3, ENC1, CACNA1B, LRP2, IFNLR1, CCAR1, CBARP, VEPH1, TREX2, RYR1, ANK3, B3GAT3, NAA25, ARHGAP36, ZWILCH, TUBA4A, MAN2B2, C1S, IRS1, ADAM17, MYH7, MAPK8IP3, MTMR12, SCN1A, AGER, NOS1, POLR2G, SYT16, MPHOSPH9, PRSS23, SORCS2, CNIH3, FRG1, GRIN3B, KRTAP5-1, ARC, PRRT2, RYR2
Column: 41389_2022_411_MOESM21_ESM.xlsx-AABH-gene
Caption: TCGA-SNP

Genes (47): ZNF280B, EIF2B2, ZC3H12A, ADGRG4, BRAF, VPS13C, LINGO2, KICS2, PNMA8B, TIAM1, DENND1A, KIR2DL3, USP39, ZSCAN5B, KNDC1, TUBA1C, NLRP13, RPS18, FRG2, KDM5A, CRNN, PCMTD1, RYR2, MST1, XPR1, MLLT11, NIBAN3, EPHB2, VARS1, NBEAL2, SORCS1, MYH4, WDR6, CDH13, DOP1A, GSTM5, IQGAP1, CEBPZ, LILRA1, BIRC6, CACNA1S, PARP4, AHNAK, KRAS, COL18A1, SOHLH2, CD163L1
Column: 41389_2022_411_MOESM21_ESM.xlsx-AABK-gene
Caption: TCGA-SNP

Genes (80): TSPOAP1, KRTAP4-5, RALGAPA2, PUSL1, SLC8A2, RIMS4, APBA2, ZNF496, PLIN4, SPRYD4, OR5M1, DSCAM, TRIM33, ADARB2, EP300, TENM1, ABCG8, TBP, FSTL4, TP53, CSMD1, KCNH5, CNOT12, TINF2, RAG1, FAM107A, LTBP4, EGF, CBLB, ZNF256, EPHA4, CDH8, LIN54, FAM193A, CRIM1, ANK2, DOP1B, VEZF1, LAMA1, GABBR2, RPTN, PCDH11X, SYCP1, OLFM1, PLAAT5, MCTP1, CSNK1G3, ABCC10, DACT1, LRP1B, EMC10, GBP7, SAFB, KNG1, KCND3, LCT, APOL5, TDG, GPATCH8, TMEM87A, SEMA4G, MAP7D3, DGKH, ITGA7, CBL, IL21, KRT83, OR6C6, POLR2B, TASOR, MAL, NOS3, KCNT1, FCGR2B, TMEM248, HRNR, ABCG4, FAT3, TLR8, KRAS
Column: 41389_2022_411_MOESM21_ESM.xlsx-AABO-gene
Caption: TCGA-SNP

Genes (29): PABPC3, KLHDC2, LUZP4, IRS1, KRTAP4-9, TUBG2, TSPAN5, MMP2, TDG, L3MBTL2, POLR1G, TPR, TP53, HIVEP3, MMP15, AKR1A1, IGSF1, KRAS, HLA-A, CRYBB1, NUP155, DRD5, CHSY3, FAT2, SRRM2, NEB, KRTAP4-3, MLLT3, NLRP9
Column: 41389_2022_411_MOESM21_ESM.xlsx-AABR-gene
Caption: TCGA-SNP

Genes (42): MPC2, SLC35B3, THSD7B, VEZF1, CD72, TP53, DNAH5, SF3B2, MUC3A, DCP1B, ROBO2, PSG3, POTEM, BMS1, SANBR, AP3S1, SLIT2, FSD2, ADAM11, RBP3, FOLH1, CDC27, FBN1, ELMO1, NFKB1, MYOG, COL24A1, KRT8, ZNF112, ZNF160, TMED9, PXDNL, KRAS, KCNH3, NCOA6, GBP7, LUM, ARHGAP24, NRXN1, F13A1, IQCE, LRRTM4
Column: 41389_2022_411_MOESM21_ESM.xlsx-AABU-gene
Caption: TCGA-SNP

Genes (24): TBX22, LRP2, OR6K6, TYK2, CDC27, FOLH1, ARHGEF12, KRAS, KRT6B, CDH10, ALS2, METTL3, ATM, PRB4, FAM167A, PCDHA1, ANKRD50, DIPK2A, ZNRF4, RICTOR, CX3CL1, KIAA0408, QRICH2, HERC2
Column: 41389_2022_411_MOESM21_ESM.xlsx-AABV-gene
Caption: TCGA-SNP

Genes (17): MTCL3, TTLL4, PAOX, DIDO1, TP53, FAT1, IYD, ERICH3, CSRNP2, MKNK1, DTNA, RAPGEF2, EP400, KRT26, FRG1, DNAH9, OR4C3
Column: 41389_2022_411_MOESM21_ESM.xlsx-AAPL-gene
Caption: TCGA-SNP

Genes (43): CUBN, MYO16, KRAS, SYNPO2, ATG2B, LGR4, FSCB, FLT1, MTUS2, WDR62, TASL, LHCGR, PRAG1, DHX15, EP400, HECW1, MOS, RSPO1, APOB, VSTM4, NXNL1, SMOC1, ACSL4, PTGER2, PCMTD1, CSMD1, CATSPERG, MST1, RREB1, AOC3, TP53, RNF220, TTN, MAML3, BLTP3B, CDH23, ATP2C2, SPTA1, ADGRB2, DGCR2, TMEM215, PLXNA4, CERCAM
Column: 41389_2022_411_MOESM21_ESM.xlsx-AAPS-gene
Caption: TCGA-SNP

Genes (98): MIX23, RNF145, SPATA31C2, SHROOM4, RANBP1, MYLK, MEOX1, B4GALNT2, KCNC1, TMPRSS3, OR12D2, ABCA4, KRAS, PAPPA2, TULP3, SDK1, DENND4B, KIAA1210, ACSL4, CDH8, DCST2, MISP, MAP4K5, MUC5AC, SIPA1L3, TEX10, CCIN, ADRA1A, LSM14B, ITSN2, UCP3, DGKK, STEAP3, ASTN2, ZNF600, PLK4, KCNG3, KCNQ3, JAKMIP2, TOP3B, RNF128, JOSD1, DAAM2, CPEB1, CCNL1, ZZZ3, CDH4, EXTL3, TMPRSS13, ADAMTS3, PXDN, OR56A3, H2AP, HELZ, LIMCH1, TSSK1B, BIK, CYP8B1, KCNQ5, RNF38, FIP1L1, AMPD3, CASS4, BDKRB2, L3MBTL2, INTS9, TMEM52, PTPRB, TMEM53, TPSAB1, ADAMTS1, TMPRSS6, GIMAP1, RND3, THOC5, HACE1, TIMM10B, CARM1, WIPI1, MCOLN2, XRN1, SUSD2, EXOC3L1, KCNJ12, SPP2, PGBD5, LILRA1, FH, NOS3, CABP1, AMBP, C2CD5, TBP, SALL1, AKAP8, KNSTRN, ADCY10, AAMP
Column: 41389_2022_411_MOESM21_ESM.xlsx-AAPU-gene
Caption: TCGA-SNP

Genes (37): MAK, KRTAP19-3, PARP12, RAP1B, MST1, CPXM2, USP8, ZNF114, APCDD1, ESR2, OR4D5, PCSK1, PARD3, OR8B12, SAXO6, NPFFR1, PCDHA2, GJC1, KRT86, MAP2K4, NCOA6, NTM, CHEK2, KRTAP4-2, DMRT3, ROCK1, KCNH6, LRP1, DCAF8, CNOT3, AFF2, AGBL2, GRIK3, ATP10A, KIF1A, ADSS2, PPIP5K2
Column: 41389_2022_411_MOESM21_ESM.xlsx-AAPY-gene
Caption: TCGA-SNP

Genes (45): ANXA2, ADAMTS18, MEF2C, CYBB, ZNF546, NTF3, ACSM3, OR4Q3, GBA1, EPHA8, KCNJ12, TCF7L1, PHACTR3, FEM1B, ARK2C, KCTD16, TMEM178A, FMN2, RBM45, OPRPN, CLEC1B, RHOA, PKD1L1, TAS1R2, ADAMTS19, BRINP3, TNNI3, MX2, ROCK1, ENPP4, CD8B, KANSL1L, SYNE2, NRXN3, ATP10A, PABPC1, PSG8, PSG11, NCOA3, ANO1, DSCAM, KRAS, ADAM28, MUC17, CDIPT
Column: 41389_2022_411_MOESM21_ESM.xlsx-AAPZ-gene
Caption: TCGA-SNP

Genes (58): CDC27, DHX36, USP10, EMP3, HLA-B, H3-4, DICER1, LILRA3, HAUS5, PCDHB13, WNT7B, ARHGAP44, NASP, HRNR, TNFRSF1B, DMD, PCBP3, MAZ, MEF2D, OVGP1, NOTCH2, MKRN3, KDM3A, TRIM42, TSHZ3, ABCA12, XKR4, OR9A4, KRAS, ZFHX4, EP400, TIAM2, TTN, NLRP9, P2RX7, TP53, AMFR, CGRRF1, MORC1, DNAH10, MCF2L, WNT3A, UTRN, PREX2, KMT2C, CLCA1, CAND2, IL4R, LRRC17, PLD5, NOL4, CYP7A1, RIMBP2, MYH11, ZNF420, ACLY, PATJ, PPP2R1B
Column: 41389_2022_411_MOESM21_ESM.xlsx-AAQ0-gene
Caption: TCGA-SNP

Genes (46): ODF2, ZNF560, VWA7, SLC22A16, KRTAP6-3, ATP8B2, RNF145, GRIN2B, THADA, SAMM50, PTPN1, ZNF99, STOX2, SPINK5, KCNB2, AVP, EBF2, RBM28, DNAH10, BCHE, DNAH3, PRDM10, KRAS, TAFA2, UBE2F, RELN, DCLK3, MUC17, ZSCAN18, FBXO33, BEND4, OR8G3, CD81, IL31RA, SMCHD1, SGSM1, CILP2, HECW2, NIPBL, TIGD2, NPY4R, ZBTB11, OR10C1, FGF6, VARS1, SLC7A7
Column: 41389_2022_411_MOESM21_ESM.xlsx-AAQ1-gene
Caption: TCGA-SNP

Genes (46): ALDOB, ZNF385B, ARHGEF10, MUC17, CCDC40, LDLRAD4, BMX, DNAH5, PAK2, TPO, ANXA1, UBL7, SULT2B1, ST6GALNAC6, AFF2, ZFYVE26, MFF, AQP7, PRKD2, CUL1, KALRN, ACSS3, CDC27, ZC3H12C, KRAS, RASGRF1, TP53, GABRA6, RYR1, ZNF285, WNT2, KCNQ3, SKIC3, RASA2, DDX11, IRX6, LRRIQ3, ASTN1, OR8B2, CBY2, NUP62, ZNF536, SETD5, ZNF141, OMD, RNF152
Column: 41389_2022_411_MOESM21_ESM.xlsx-AAQ2-gene
Caption: TCGA-SNP

Genes (40): OTOGL, SYNRG, AVP, PCDHA8, PCDHGB7, MACF1, AJAP1, SNCAIP, INPP4B, MCF2, CPAMD8, FIGN, PI15, OR1L1, MED13L, DCAF8L2, MAGEB1, TYRO3, METTL25, FZD10, EEPD1, FAM13B, WNT10B, KRAS, KHDC1L, H2AC6, ELK4, EML1, DOCK1, PDE4C, PRDM13, LTB4R2, PPFIA2, OR5P2, PLXNC1, PRAF2, TUBA3C, PEG3, ZNF500, FOLH1
Column: 41389_2022_411_MOESM21_ESM.xlsx-AAQ3-gene
Caption: TCGA-SNP

Genes (76): MUC5AC, KRTAP4-7, HECTD1, CRTAC1, DCHS2, OR5D13, PEX16, ASTN1, CBLL1, COL24A1, USP6, IRS1, ABTB3, ZMYM3, INHBB, PIK3CA, PDCD2L, VEZF1, AP4B1, HLA-DQB2, TRIB2, KCNA6, NCKAP5L, SBK2, PCDHGA5, HK3, PRG4, PRKRA, EXOC7, KRAS, MYO1F, ZNF3, FAT2, GPR156, DSCAM, CPNE8, ITPR1, VSX2, DPY19L1, RNF43, RASAL3, ITGA6, PPM1G, SLF2, PHF1, CDH2, ALPK2, PRADC1, MAGEL2, SOX30, TSHZ2, SGCD, ASMTL, KIF24, UXS1, CTNND2, HIPK3, TP53, PPWD1, ZNF787, RBM14, DND1, AGL, ISLR2, GPSM1, TRIOBP, RAB40B, ZXDC, WHAMM, CCL8, STAT4, TONSL, OR5H1, FANCD2, TNFRSF1A, SRFBP1
Column: 41389_2022_411_MOESM21_ESM.xlsx-AAQA-gene
Caption: TCGA-SNP

Genes (43): HIF3A, KRAS, ANK1, ZNF28, KRT8, ZNF780B, ZNF280A, LTB4R, DOP1B, CDKN2A, MAGEB2, UGT3A2, C10orf71, PTK6, COL22A1, DMKN, SRRM4, GTF3C5, TIMCC, ABCC1, FLG, ABRA, RND1, ANKS1B, FBN3, ANO3, PCDHA7, IMPDH2, PCDHB10, OR5M11, IFRD2, DAND5, SNRPN, TEX14, POU4F3, LILRA3, ITGAX, BCAT2, ELP4, SPOCK1, GLYATL1, MAGEE2, U2SURP
Column: 41389_2022_411_MOESM21_ESM.xlsx-AAQE-gene
Caption: TCGA-SNP

Genes (39): MED12L, CNTN1, KDM6A, PAXBP1, LILRB1, KRAS, KDM1B, ZNF280B, ADGRD1, DIAPH1, LGALS3BP, TMEM186, TDG, NCOA3, TP53, SLC35G6, CCDC8, MAST1, TEX2, POM121L12, SIRPB1, NHLH1, EP400, FMN2, DLK1, DNMT3B, ATN1, CA6, RP1L1, KMT2C, DGKI, PRR7, CDH4, MOSPD3, CACNA2D3, OR2M2, KHDRBS2, CNGA4, CDK5RAP1
Column: 41389_2022_411_MOESM21_ESM.xlsx-AAQI-gene
Caption: TCGA-SNP

Genes (93): COL14A1, CACNA1B, WIPI2, CDC27, KMT2C, DIO3, NAA11, CAND1, MUC16, ZNF423, GLI3, ZNF835, ABTB3, RBM12, USP35, DOCK4, CACNA1D, GPI, KIF26A, GUCD1, VSIG1, HSPA12A, GLB1L, MLLT3, TGM5, NRG1, NOTCH4, SIGLEC1, DLGAP1, ADAMTS15, GPR142, PTPRN2, LRRC8A, ENTPD4, KCND1, FSCN1, OXTR, BCAN, OGDH, ADCY5, OVGP1, TENM2, DYNC2H1, OR51I1, DNASE1, SACS, JCAD, DOCK5, GARIN3, TRPV4, TCERG1, SIAH3, TNN, SETBP1, MAGEB6, KRAS, MAGI2, TMED3, GAS7, PIK3R5, HERC2, PDHA2, DHX35, NR0B1, ARHGAP36, SDK1, PGC, COL5A2, LPCAT3, PSG6, PDE2A, VWF, IRAK3, TRMU, ADARB1, ADAMTSL3, ENTPD2, DNAH17, HDX, MYO3A, AMZ2, CLIP1, PAG1, FPR2, PTPRS, FREM2, FAM47A, ITSN2, SH2D3C, MYO18A, DOT1L, PM20D1, LDB2
Column: 41389_2022_411_MOESM21_ESM.xlsx-AAQJ-gene
Caption: TCGA-SNP

Genes (67): OPCML, BCORL1, ADAMTS2, TMC5, LIN28B, PUM2, PTPN12, CLCN6, S1PR1, NCAM1, KEL, AP3S1, TTN, KRTAP5-10, DNAH11, PKHD1, CACNB2, AMY2A, C3, CFAP54, KRAS, PCDHGB3, FAT3, NOTUM, OR2T1, DDX46, ADCY9, SLC12A7, ZNF790, PCDHA1, ST8SIA5, COL5A1, FOXF1, NEIL2, RNF114, ASNSD1, ATP6V1H, CHD8, GRM8, DMRT2, TP53, ZNF264, CTDSP1, ANKRD11, TLL2, FBXL7, ATP8B3, SLC9C1, CUBN, LGI3, SYNE2, SGIP1, ATP5PO, OR1C1, NYAP2, KNDC1, CFAP61, ZNF709, ACTL9, ADAMTS4, LEPR, PLAA, NPHP3, GLIS3, FLNC, STYXL1, SLC2A7
Column: 41389_2022_411_MOESM21_ESM.xlsx-AAQL-gene
Caption: TCGA-SNP

Genes (32): ZNF285, GTF3C3, AKAP12, CDKN2AIP, HLA-DRB1, FPR1, FRG1, PLEKHA5, C4A, ME2, DCAF12L1, TP53, TBC1D8, OR5P3, MUC5B, ENTPD4, CROCC, PRKCD, GNA13, CACNA1B, ZKSCAN2, POTEF, COL1A1, PRIM2, HERC2, BNC2, ATP5MF, TUBAL3, FOXS1, KRAS, TYRO3, ANKRD36C
Column: 41389_2022_411_MOESM21_ESM.xlsx-AAUG-gene
Caption: TCGA-SNP

Genes (36): JAK3, SETD1A, PRKRA, PRIM2, HEATR3, ALX1, SRGAP3, PSG6, PLEKHH2, ATP2A1, ST8SIA4, OTOF, MYH11, SEC22B, PCDHB4, PTPRG, SESN2, TAS2R46, NCOA3, TMEM132D, CPT1A, RASGEF1C, DNAH11, DYRK1A, VEZF1, SPESP1, SLIT3, PDE4DIP, HRNR, SMC5, TLN2, PCMTD1, CNTNAP5, ZNF347, ZCCHC14, THBS2
Column: 41389_2022_411_MOESM21_ESM.xlsx-AAUH-gene
Caption: TCGA-SNP

Genes (46): SCN9A, PLXNC1, LRP1B, LRRC37B, AP3S1, ABCA9, PKD1, FRMD4A, SRSF1, FLACC1, CDH18, GPC6, FAM47A, XIRP2, F8, CASC3, DHX36, ITFG2, IL17C, MTOR, TBP, NUP98, RYR3, MYCN, COL14A1, KRTAP10-4, PCDH19, GXYLT1, CYSLTR1, PCMTD1, ITIH3, EP400, ERAP2, CSGALNACT2, SALL1, KRAS, BPTF, TP53, RPS18, PDE4DIP, DSC1, SIX2, PLEKHG3, PYGL, MOK, FRG1
Column: 41389_2022_411_MOESM21_ESM.xlsx-AAUI-gene
Caption: TCGA-SNP

Genes (42): TRIM49, PRMT8, SGO2, POTEJ, KRAS, LAMP2, MUC21, TRIP12, TTLL8, COL6A5, COG8, CDH18, SLC16A11, KMT2C, SORCS2, HS3ST4, BMP2K, PTPN14, KMT2B, PRSS1, PAQR3, ARHGEF17, MAP2, TRAPPC12, CBX1, FUBP1, ZNF718, HLA-A, LRRIQ1, TASOR2, CYLC1, TNPO2, PLCE1, TGM4, TP53, SDS, CNTN4, ASIC1, AQP9, BCL6, FNDC7, DOCK1
Column: 41389_2022_411_MOESM21_ESM.xlsx-AAUL-gene
Caption: TCGA-SNP

Genes (34): GBP7, KLHL25, ZNF285, RB1CC1, CDON, GRIK4, ADAMTS4, MUC5AC, ADGRL2, PABPC1, ITFG1, PI16, PCMTD1, SMAD4, KRAS, RPP40, ZNF280B, IZUMO1, FLG, TP53I13, GNAQ, ADAMTS7, JAM2, EP400, TSC22D1, XIRP1, LDB1, CEACAM6, SNRPE, KRI1, AMPD1, HMGXB4, KMT2C, KCNB2
Column: 41389_2022_411_MOESM21_ESM.xlsx-AAUM-gene
Caption: TCGA-SNP

Genes (29): OR10G7, HOXA3, TCF4, LDB3, HKDC1, DTL, TRIM58, DBF4B, TP53, BANP, PMEPA1, TDRD1, SLC12A7, UGT8, CCNA1, PCDHA1, KRAS, SLIT1, CDC27, KMT2C, KDM4C, CHML, PEG3, MAPK13, CSF2RB, ATRX, KIAA0586, LRRC7, NOXA1
Column: 41389_2022_411_MOESM21_ESM.xlsx-AAUN-gene
Caption: TCGA-SNP

Genes (57): COQ3, ALOX5, ENPP7, WSCD1, DYNC2H1, MBD3L1, DIP2C, PREPL, PHLDB2, GREB1, PLCB2, FLNC, LPO, ZDBF2, CFAP300, SPMIP5, DYSF, PKD2L1, RECQL, KRT24, SNRPA, PLXNA2, FAT1, COL5A1, MRPS33, LIMK1, TRPM6, KLHL36, ADAMTSL4, ARHGAP20, BRCA1, SERPINB10, KIRREL3, GRID2, KRAS, ADAMTS12, WDR48, ZNF667, SLC47A1, TDRD5, CDHR3, PRPF8, ADAMTS18, PSG3, ADGRD1, VPS25, CHGA, LILRB5, SGCD, PRG4, BCL11A, EFTUD2, TIAM2, PPARGC1A, SEL1L, ARID3C, SNAPC4
Column: 41389_2022_411_MOESM21_ESM.xlsx-AAUO-gene
Caption: TCGA-SNP

Genes (62): LCE2B, HMGXB4, FER1L6, CRIPTO3, HSPA4, CBLN1, NRK, RYR1, DIP2A, ZNF526, KPNA4, CADM1, RBM23, SPHKAP, LPA, KRTAP4-11, RYR3, ATRX, PITPNC1, KIR2DL3, GRIN3A, CDC27, ACMSD, HERC2, WNT5A, MXRA5, OR2J3, ADGRL2, FREM2, GALNT1, PLPP4, CSMD2, EFTUD2, PPP2R2B, PAPPA2, OTOF, PIGO, F7, MYO18B, PCDHA2, ANKRD30A, GBP7, PTPN11, OFD1, PAPOLB, PRKRA, TBP, HLA-DRB5, CNTN1, MOK, SLC6A2, MUC21, SHLD2, NOBOX, BCAN, KRAS, RNF213, ZNF280B, MUC16, NCOA6, HOXA1, IL10RB
Column: 41389_2022_411_MOESM21_ESM.xlsx-AAUP-gene
Caption: TCGA-SNP

Genes (67): LRIG1, KRTAP12-3, SLC35G6, CYP1A2, TP53, DRD2, UBA2, LIFR, SMARCA2, PCDHA11, KCNB2, TPTE2, OAS2, MLLT3, CCDC80, EVC, SEC16B, PAPPA, ASB4, DLGAP5, CR2, OPA1, TENM4, PCDHB6, CNTNAP2, PDZRN4, PRSS38, VPS36, EPHB2, KCNH2, PYCR3, ARHGEF11, GBA2, ZNF606, FRY, FOXI1, DNAH5, PCDHGA4, KRT78, TOMM22, KLRC3, EID2B, PCDHA6, FADS3, BIRC6, TUBA3C, KRAS, CACNG3, BCLAF1, ZNF626, TOP2B, CYP2A6, RDH5, GDPGP1, HLA-DQB2, DTX2, ARHGAP18, FGF13, RUNX3, MEN1, SPG11, CDH22, MYOT, URI1, TMC5, CSPP1, SPEF2
Column: 41389_2022_411_MOESM21_ESM.xlsx-AAUQ-gene
Caption: TCGA-SNP

Genes (21): PSD4, ZDHHC14, PTPRT, SMAD4, KRAS, DND1, PRKRA, GATAD2B, FLG, ADAMTSL3, CDC27, FAM107A, GOLGA1, OR10G9, BPTF, INMT, ZNF366, MCOLN1, PTPN7, IGF1R, MINDY1
Column: 41389_2022_411_MOESM21_ESM.xlsx-AAUR-gene
Caption: TCGA-SNP

Genes (17): MAP2K4, TRRAP, OR6B1, PRKRA, ZFHX3, DDX11, HLA-B, PTPRS, SLC38A8, ANKRD30A, HECTD2, BCLAF1, AKAP9, SLC38A10, TEKT4, FOXA2, KRT6B
Column: 41389_2022_411_MOESM21_ESM.xlsx-AAUS-gene
Caption: TCGA-SNP

Genes (16): KRT8, MEF2A, TVP23C, OR2T33, DMBT1, CHD4, FANCD2, MYO5B, ENAH, NDUFV2, CCDC61, AFG2B, GNAS, MUC16, GBP7, PARP4
Column: 41389_2022_411_MOESM21_ESM.xlsx-AAUT-gene
Caption: TCGA-SNP

Genes (48): TTN, PREX1, ADORA3, TOX4, HECW2, SLC12A3, GRM6, PRSS55, ABCB5, ZNF700, LHX3, GRK7, MROH2B, ZNF845, PDCD1LG2, AP3S1, CHMP4C, CPVL, PDCD11, CHRNA7, KIR2DL4, ZFP42, KRAS, LRRC55, FAM47C, VSTM4, SIRPB1, CTNNA3, SLAIN2, PARP4, GLMN, USP6, CDC27, PTPN11, CLSTN2, DNAH2, DHX8, YLPM1, MUS81, ZMAT4, SLC18A3, HMG20B, STIP1, DGKI, ADAM2, ERCC2, BACH1, HYDIN
Column: 41389_2022_411_MOESM21_ESM.xlsx-AAUU-gene
Caption: TCGA-SNP

Genes (134): AGAP3, KRTAP9-2, CPVL, ZIM3, TRIM49C, SAPCD2, HNRNPCL2, CCZ1B, DIAPH1, MUC2, AHNAK2, PDE1A, BAIAP2L1, LIMA1, STT3B, FAM186A, FAM131C, CEP126, FCGBP, MEF2A, RFPL4AL1, KRTAP2-2, FAM153A, INHBC, TDRD9, LYZL2, KLRC2, LONRF2, COL4A4, MUC4, FOXD4L1, ALOX5AP, SEC22B, INAVA, PRAMEF2, CRMP1, RALGAPB, TPSB2, PNLDC1, BHLHE40, PABPC3, GOLGA6L22, SLC35G4, PRAC2, SPG11, KRTAP10-7, NAT14, DYNC1I1, MUC6, NKX2-3, USP6, TPSAB1, KCNJ12, TMEM64, CHRD, GOLGA6L6, RBMXL1, SDK1, CCDC40, AQP7, UVSSA, NBPF9, C1QBP, ODAD2, CNTN5, SOX21, MUC3A, ZNF717, MUC12, HNRNPCL4, CCDC73, GFI1, TLR7, CYP2B6, MUC16, KRTAP2-3, KRTAP10-6, HTR3D, SP2, FRG1, RIPK1, USP29, MUC19, KRT76, TAF4, SEMA3D, WTIP, TCERG1, CYP2A7, GXYLT1, SVIL, WDR87, LTBP3, PCDHB10, TUBAL3, TAS2R19, PRAMEF11, TECPR1, GOLGA6L4, CBLB, MICAL2, SLC36A2, RTEL1, MUC20, RPP14, ANKRD36, CDC14A, LYSMD1, USP17L2, ARMCX4, TAOK3, GOLGA8K, OR8U1, KRT14, ITGAD, ZNF544, GPR158, TRIM64B, BRDT, ADAMTS18, FBXW10B, GCFC2, CDH4, VCX, OVCH2, HYDIN, GABRA6, CATSPER2, PRODH, TTN, MUC5B, CACNA1I, RICTOR, SACK1C
Column: 41389_2022_411_MOESM29_ESM.txt--Gene
Caption: Capan-1 A3C newly occured SNVs

Genes (87): HCAR2, MUC4, PRR21, ANKRD36, SAMD1, ODAD2, LIAT1, ASCC3, OR11H2, CNN2, TAS2R30, CYP2A7, B3GNT5, MUC3A, FCGBP, PCDHB16, PDE4DIP, FMN2, AHNAK2, BCLAF1, COQ8B, TAS2R43, OR4M2, OTUD7A, CEP170, KMT2C, KIR2DL4, SERTAD1, NOTCH2, MUC17, KRTAP5-5, MUC2, FBXW10B, BOD1, HERC2, NPHP3, KRTAP2-4, PLIN4, FKBP9, GP1BA, IRF2BPL, OR8U1, SLC35G4, RGPD4, DSPP, TAS2R46, FOXD4L1, CRACD, KRTAP4-8, TUBA1B, NICOL1, ADAMTS7, ADGRE2, OR8U8, PMS2, IGFN1, ZNG1F, TPSAB1, KRTAP10-7, NBPF9, ATOSB, ANKRD36C, FAM153A, TPSB2, PRAMEF2, KCNJ12, VCX3B, MBLAC1, TRDN, MUC6, ANKRD30B, HRNR, KRT76, MUC16, ZNF717, ZXDA, BMP8A, FRG1, CD86, RFPL4AL1, PRX, BPIFB3, KRTAP4-7, RBMX, NBPF8, TMEM64, PRR18
Column: 41389_2022_411_MOESM31_ESM.txt--Gene
Caption: SU.86.86-A3C newly occured SNVs

Paper: PMC9232547 (part 4 of 4)
